Source: Rummagene, which extracts columns of genes from supplementary tables. Genes are given as human symbols even where the study used another organism, and not in the table's order.

Genes (75): ACTR1A, AICDA, AJUBA, ANXA5, AP3B2, CAPZB, CARS2, CAVIN3, CCDC116, CCDC85C, CHD5, COL24A1, COPG2, CRLF1, DIO3, DISP2, DNHD1, ECHDC3, EDIL3, EEFSEC, ESR1, F13A1, FBXL18, GALK1, GLI2, GNPTAB, GPR88, HDAC4, HEMK1, HIP1, HOXB7, INPP5A, KIDINS220, KLHL25, LIMK2, LIPC, LPCAT1, MAGEL2, MAML2, MEGF11, MRPL38, MSANTD1, MTHFD2L, NLRC5, NYNRIN, OR2K2, PCED1B, PGM2L1, PLEKHA7, PRR5L, PTP4A1, RAB12, RNF141, RPIA, RPL27A, RPS6KL1, SCHIP1, SLC25A31, SLC41A1, SLC6A3, SLX9, SNTG2, SRGAP1, ST3GAL2, TBX19, TEAD1, TTC28, UBE2F, UNKL, UQCR11, WDR27, WDR37, WDR53, WSCD1, ZNF467
Column: advancesADV2021005381-suppl2.xlsx-Table_S7-Unnamed_3
Caption: Click here for additional data file

Paper: PMC9198913
